Paper: PMC12858598
Source: Rummagene, which extracts columns of genes from supplementary tables. Genes are given as human symbols even where the study used another organism, and not in the table's order.

Column: 11033_2025_11423_MOESM1_ESM.docx-1-Gene; 11033_2025_11423_MOESM1_ESM.docx-2-Protein
Genes (16): PIAS1, PIAS2, PIAS3, PIAS4, SAE1, SENP1, SENP2, SENP3, SENP5, SENP6, SENP7, SUMO1, SUMO2, SUMO3, UBA2, UBE2I
